Paper: PMC2729078
Source: Rummagene, which extracts columns of genes from supplementary tables. Genes are given as human symbols even where the study used another organism, and not in the table's order.

Column: 1471-2199-10-78.nxml--Unnamed_0
Caption: in HNSCC and normal matched tissue for the 46 patients. As presented in Table **1**  Differential expression of candidate reference genes in HNSCC tissue and matched normal mucosa (46 patients)GeneACTALASB2MGADPHHMBSHPRTKALPHARPS18RPL27RPS29SHADTBP
Genes (8): RPL27, HMBS, TBP, ALAS1, B2M, RPS18, RPS29, HPRT1

Column: 1471-2199-10-78.nxml--Gene_name
Genes (11): HMBS, ACTB, RPS29, RPL27, B2M, SDHA, ALAS1, HPRT1, TBP, GAPDH, RPS18
